Source: Rummagene, which extracts columns of genes from supplementary tables. Genes are given as human symbols even where the study used another organism, and not in the table's order.

Genes (31): PCDH15 RIPOR2 TPRN SLC26A4 CDH23 TRIOBP ESRRB USH1C ILDR1 TMC1 ADGRV1 TMPRSS3 CABP2 CIB2 RDX TMIE PJVK MYO6 USH1G OTOF TECTA STRC LOXHD1 OTOGL MYO7A GIPC3 GRXCR1 MYO15A OTOA MARVELD2 COL11A2
Column: nihms693478.nxml--Gene
Caption: in OTOGL (MIM 614925) and FAM65B (MIM 611410) as novel causes of ARNSD16,17 (Figure 1)(**Table 1**)  Mutations identified in known ARNSD genes*MYO15AMYO7ASLC26A4TMPRSS3TMC1CDH23ILDR1OTOFPCDH15TMIECABP2ESRRBGIPC3LOXHD1USH1CCIB2COL11A2DFNB59FAM65BGPR98GRXCR1MARVELD2MYO6OTOAOTOGLRDXSTRCTECTATPRNTRIOBPUSH1G

Genes (11): ESRRB TMIE CDH23 OTOF PCDH15 CABP2 ILDR1 GIPC3 CIB2 USH1C LOXHD1
Column: nihms693478.pdf-2-Gene

Genes (13): RIPOR2 TECTA STRC USH1G RDX TRIOBP GRXCR1 ADGRV1 OTOGL MARVELD2 TPRN MYO6 OTOA
Column: nihms693478.pdf-3-DFNB59

Paper: PMC4733433
